Gene lists read by software from the paper's tables and supplementary files (Rummagene). Names were converted to human gene symbols, whatever the organism studied; row order is not kept.

Genes (12): MFF, KDR, VEGFA, MDH1, CD36, CYCS, PPARGC1A, ACADVL, CS, ATP5F1A, ACADM, LPL
Column: v319.xml-Extended_Data_Table_4-Unnamed_0

Paper: PMC10515726
